Paper: PMC7695684
Gene lists read by software from the paper's tables and supplementary files (Rummagene). Names were converted to human gene symbols, whatever the organism studied; row order is not kept.

Column: mmc1.docx-0-Human_Primer
Genes (13): CACNA1C CACNA1D CACNA1F CACNA1G CACNA1H CACNA1I CACNA1S HPRT1 KCNQ1 KCNQ2 KCNQ3 KCNQ4 KCNQ5
